Paper: PMC13584348
Source: Rummagene, which extracts columns of genes from supplementary tables. Genes are given as human symbols even where the study used another organism, and not in the table's order.

Column: v1.xml-Table_1_Abstract_P413-Gene_Protein
Genes (8): FOS INHBA FST IL6 JUNB ATF3 FOSB COL11A1
